Paper: PMC3740568
Source: Rummagene, which extracts columns of genes from supplementary tables. Genes are given as human symbols even where the study used another organism, and not in the table's order.

Column: v1.xml-Table_1-Nearest_gene
Genes (21): CYP26A1 PCCA CHD7 CACNA1D GRIA4 TOX PRSS56 BMP3 CNDP2 KCNJ2 BICC1 GJD2 MYO1D LAMA2 CD55 ZIC2 RDH5 ZMAT4 RORB CHRNG RASGRF1

Column: v1.xml-Table_2-Nearest_gene
Genes (7): SHISA6 KCNQ5 RBFOX1 PTPRR SIX6 TJP2 BMP2
